Paper: PMC8266823
Source: Rummagene, which extracts columns of genes from supplementary tables. Genes are given as human symbols even where the study used another organism, and not in the table's order.

Column: 41598_2021_Article_93336.nxml--Unnamed_3
Caption: network. Considering these findings, we examined three genes with the highest total support of **1**  Anticancer drug target genes are identified by total support ranking. In the table, C1, C2, and C3 denote NCBI gene symbols of the top three genes with the highest total support. The underlined and bold genes (42 out of 51) were previously reported as anticancer drug target genes (see Table S2), in which genes in bold are approved for drug manufacture whereas the remaining ones are clinical trial/potential. The remaining neither underlined nor bold genes in the top three highest-ranking genes that have not yet been fully investigated may be promising anticancer drug target genesPMLGLI3HRASWNT1GAB2KRASAXIN1WNT7ACALM2HGFAKT1PDGFBEGLN2LAMB3TPM3
Genes (15): ALK, C2, CALM1, CRK, EGF, EGFR, FGF2, GRB2, HGF, ITGB1, KRAS, LRP6, NTRK1, RASSF1, SUFU

Column: 41598_2021_Article_93336.nxml--Unnamed_4
Genes (17): AKT2, C3, CALML5, COL4A1, CRKL, EGFR, EML4, FGF1, FGFR3, FLT3, GRB2, INS, LRP5, MET, SMO, TPR, WNT3A

Column: 41598_2021_Article_93336.nxml--Unnamed_5
Genes (15): AKT1, AXIN1, CALM2, EGLN2, GAB2, GLI3, HGF, HRAS, KRAS, LAMB3, PDGFB, PML, TPM3, WNT1, WNT7A
